Paper: PMC6781691
Source: Rummagene, which extracts columns of genes from supplementary tables. Genes are given as human symbols even where the study used another organism, and not in the table's order.

Column: ol-18-05-4816.nxml--Gene
Caption: searched, and 15 of the 295 mRNAs were found to be circadian clock genes (**Table II**)  Information of the 15 circadian clock genesAPCDD1AQP9ARNTL2BIRC7GNGT1HSD11B2IL23AKRT23NFE2L3NR3C2ORM2P2RX1PDX1RNFT2UBE2C
Genes (15): APCDD1, AQP9, BIRC7, BMAL2, GNGT1, HSD11B2, IL23A, KRT23, NFE2L3, NR3C2, ORM2, P2RX1, PDX1, RNFT2, UBE2C
